Gene lists read by software from the paper's tables and supplementary files (Rummagene). Names were converted to human gene symbols, whatever the organism studied; row order is not kept.

Genes (16): ATRIP, BIRC3, GARRE1, KANSL1, KLHL6, MAP2K1, MCM3AP, NUP214, NUP42, NUP98, PDE7A, PNRC1, PNRC2, PPP1R16B, RPS2, SLC71A2
Column: ppat.1007408.s004.docx-0-WT_NMX2_1
Caption: shown in Fig 1A, with the complete lists of all identified genes displayed in **S1 Table**  (Accompanies Fig 1A).Complete list and PBS of known genes identified in the yeast-two-hybrid screens.(DOCX)  Click here for additional data file

Genes (13): CTSZ, GMEB2, HIVEP2, KDM2A, MBD1, PIAS1, POU2F2, RUNX3, SEPTIN6, STX11, TAF1, ZBTB38, ZC3H15
Column: ppat.1007408.s004.docx-0-RRR-11-13A_NMX2_1

Paper: PMC6264145
